Paper: PMC12805589
Gene lists read by software from the paper's tables and supplementary files (Rummagene). Names were converted to human gene symbols, whatever the organism studied; row order is not kept.

Column: v1.xml-Table_1-Step_Pathway
Genes (14): CAPN14, DSG1, DSP, IL13, IL18, IL1B, IL33, PPL, SMAD3, SPINK5, STAT1, STAT3, TGFBR1, TSLP
